Paper: PMC12658618
Source: Rummagene, which extracts columns of genes from supplementary tables. Genes are given as human symbols even where the study used another organism, and not in the table's order.

Column: FSN3-13-e71155.nxml-TABLE_1-SwissTargetPrediction
Genes (9): ACHE, AKR1B1, CDK1, CDK5, CYP19A1, FLT3, MAOA, NOX4, XDH

Column: FSN3-13-e71155.nxml-TABLE_2-Targets
Genes (5): ACHE, CDK1, CDK5, CYP19A1, NOX4
